Gene lists read by software from the paper's tables and supplementary files (Rummagene). Names were converted to human gene symbols, whatever the organism studied; row order is not kept.

Genes (1015): ABCA13, ABCB1, ABCC1, ABCC11, ABCC2, ABCG2, ABL1, ABL2, ABRAXAS1, ACACA, ACIN1, ACTB, ACTG1, ACTG2, ACVR1B, ACVR2A, ACVRL1, ADAM29, ADAMTS5, ADCY1, ADGRA2, ADGRL2, AFF1, AFF2, AFF3, AGO3, AHNAK, AKAP9, AKT1, AKT2, AKT3, ALB, ALK, AMER1, AMOT, ANGPT1, ANK3, ANKRD11, ANKRD30A, ANKRD30B, APC, APEX1, APOBEC3B, AR, ARAF, ARAP3, ARFGEF1, ARFGEF2, ARHGAP29, ARHGAP35, ARID1A, ARID1B, ARID2, ARID4B, ARID5B, ARNT, ASCL4, ASH1L, ASMTL, ASPM, ASTN1, ASXL1, ASXL2, ATIC, ATM, ATP11B, ATP12A, ATP1A1, ATP2B3, ATR, ATRX, AURKA, AURKB, AXIN1, AXIN2, AXL, B2M, BAP1, BARD1, BAZ2B, BBC3, BBS9, BCAS1, BCL10, BCL11A, BCL11B, BCL2, BCL2A1, BCL2L1, BCL2L11, BCL3, BCL6, BCL9, BCOR, BCORL1, BCR, BIRC3, BLM, BMPR1A, BMPR2, BNC2, BPTF, BRAF, BRCA1, BRCA2, BRD2, BRD3, BRD4, BRINP3, BRIP1, BRSK1, BRWD1, BTK, BTLA, BUB1, C1QA, C1S, C3orf70, C8orf34, CACNA1E, CADM2, CALR, CAMTA1, CARD11, CASP1, CASP8, CASQ2, CBFB, CBL, CBLB, CBR1, CBR3, CCNA1, CCNB3, CCND1, CCND2, CCND3, CCNE1, CCT3, CCT5, CCT6B, CD22, CD274, CD33, CD5L, CD74, CDA, CDC73, CDH1, CDH11, CDH18, CDH23, CDK12, CDK13, CDK4, CDK6, CDK8, CDKN1A, CDKN1B, CDKN2A, CDKN2B, CDKN2C, CEBPA, CHD1, CHD1L, CHD4, CHD6, CHD8, CHD9, CHEK1, CHEK2, CHFR, CHI3L1, CHN1, CIC, CIITA, CILK1, CLDN18, CLP1, CLSPN, CLTC, CNOT3, CNOT4, CNTN1, CNTN5, CNTNAP1, CNTNAP5, COL1A1, COL26A1, COL2A1, COL5A1, COL5A2, COL5A3, COPS2, CPS1, CREBBP, CRKL, CRLF2, CRNKL1, CRTC1, CSF1, CSF1R, CSF3R, CSMD1, CSMD3, CSNK1A1, CSNK1G3, CTCF, CTLA4, CTNNA1, CTNNA2, CTNNB1, CTNND1, CUL3, CUX1, CXCR4, CYBA, CYLD, CYP19A1, CYP1A1, CYP1B1, CYP2A13, CYP2C8, CYP2D6, CYP3A4, CYP3A5, DAXX, DCC, DDR1, DDR2, DDX3X, DDX5, DEK, DHX35, DHX9, DIAPH1, DICER1, DIS3L2, DLC1, DMD, DNAH6, DNAJB1, DNM2, DNMT1, DNMT3A, DNMT3B, DOCK2, DOCK7, DOT1L, DPYD, DRGX, DTX1, DUSP22, DYSF, E2F3, EBF1, ECT2L, EED, EEF1A1, EGFL7, EGFR, EGR3, EIF1AX, EIF2AK3, EIF3A, EIF4A2, EIF4G3, ELAC2, ELF1, ELF3, ELMO1, ELN, ELOC, EME2, EML4, EMSY, EP300, EPAS1, EPC1, EPCAM, EPHA1, EPHA2, EPHA3, EPHA4, EPHA5, EPHA7, EPHB1, EPHB2, EPHB4, EPHB6, EPOR, EPPK1, EPS15, ERBB2, ERBB3, ERBB4, ERBIN, ERCC1, ERCC2, ERCC3, ERCC4, ERCC5, ERG, ERRFI1, ESR1, ESR2, ETS1, ETV1, ETV5, ETV6, EWSR1, EXT1, EXT2, EZH2, EZR, F8, FAM131B, FAM135B, FANCA, FANCC, FANCD2, FANCE, FANCF, FANCG, FANCL, FANCM, FAP, FAS, FASLG, FAT1, FAT2, FAT3, FAT4, FBXW7, FCGR1A, FCGR2A, FCGR2B, FCGR3A, FCRL4, FGF10, FGF12, FGF14, FGF19, FGF23, FGF3, FGF4, FGF6, FGFR1, FGFR2, FGFR3, FGFR4, FH, FLCN, FLG, FLI1, FLNC, FLT1, FLT3, FLT4, FMN2, FN1, FNDC4, FOXA1, FOXA2, FOXL2, FOXO1, FOXO3, FOXP1, FOXQ1, FRMPD4, FUBP1, FUS, FXR1, FYN, FZD1, G3BP1, G3BP2, GAB2, GABRA6, GALNT12, GATA1, GATA2, GATA3, GFRAL, GIGYF1, GKN2, GLB1L3, GLI1, GLI2, GLI3, GMPS, GNA11, GNA13, GNAQ, GNAS, GNG2, GPC3, GPS2, GPX1, GRB7, GRIN2A, GRM3, GSK3B, GSTM5, GSTP1, GUSB, H1-2, H1-3, H1-4, H2AC11, H2AC16, H2AC17, H2AC6, H2BC11, H2BC12, H2BC17, H2BC5, H3-3A, H3-3B, H3-4, H3-5, H3C10, H3C11, H3C2, H3C3, H3C4, H3C7, H3C8, H4C9, HCLS1, HCN1, HDAC1, HDAC4, HDAC9, HECW1, HEY1, HGF, HLA-A, HLA-B, HLA-C, HLF, HMCN1, HNF1A, HNF1B, HNRNPDL, HOXA11, HOXA13, HOXA3, HOXA9, HOXB13, HOXC13, HOXD11, HOXD13, HRAS, HSD3B1, HSP90AA1, HSP90AB1, HSPA8, HSPD1, HSPH1, ICOSLG, ID3, IDH1, IDH2, IFITM3, IFNG, IFNGR1, IGF1, IGF1R, IGF2, IGF2R, IGLL5, IKBKE, IKZF1, IKZF2, IKZF3, IL10, IL1RAPL1, IL21R, IL6, IL6ST, IL7R, IMPG1, ING1, INHBA, INPP4A, INPP4B, INPPL1, INSR, IRF2, IRF4, IRF6, IRS1, IRS2, ITGB3, ITK, ITSN1, JAK1, JAK2, JAK3, JARID2, JUN, KALRN, KAT6A, KAT6B, KCNJ5, KCNQ2, KDM2B, KDM5A, KDM5C, KDM6A, KDR, KEAP1, KEL, KIF5B, KIT, KLF4, KLHL6, KLK1, KMT2A, KMT2C, KNSTRN, KRAS, KRTAP5-5, L3MBTL1, LAMA2, LATS1, LATS2, LCP1, LEF1, LGALS8, LIFR, LPP, LRP1B, LRP2, LRP4, LRP5, LRP6, LRRC7, LRRK2, LRTM3, LSMEM1, LYN, LZTS1, MACF1, MAD1L1, MAF, MAGI2, MAML2, MAML3, MAP2K1, MAP2K2, MAP2K4, MAP3K1, MAP3K13, MAPK1, MAPK3, MAX, MCC, MCL1, MCM3, MDC1, MDM2, MDM4, MECOM, MED12, MEF2B, MEF2C, MEN1, MET, MGA, MIB1, MIOS, MITF, MLH1, MLH3, MLLT3, MMP11, MMP2, MN1, MNDA, MNX1, MPL, MRE11, MRTFA, MS4A1, MSH2, MSH3, MSH4, MSH6, MSN, MSR1, MST1R, MTHFR, MTOR, MTRR, MUC5B, MUTYH, MYC, MYCL, MYCN, MYD88, MYH11, MYH14, MYH9, MYO3A, MYOD1, NAP1L1, NAV3, NBN, NCAM2, NCF2, NCF4, NCK1, NCOA3, NCOA4, NCOR1, NCOR2, NCSTN, NDUFA13, NF1, NF2, NFATC4, NFE2L2, NFE2L3, NFKBIA, NKX2-1, NKX3-1, NLRC3, NOD1, NOS3, NOTCH1, NOTCH2, NOTCH3, NOTCH4, NPM1, NQO1, NR1I2, NR2F2, NR4A2, NRAS, NRG1, NRP2, NRXN1, NSD1, NSD2, NSD3, NTHL1, NTM, NTRK1, NTRK2, NTRK3, NUMA1, NUP107, NUP210, NUP93, NUP98, NUTM1, OBSCN, OGDH, OMD, OPCML, OR11G2, OR2T4, OR4A15, OR4C6, OR5L2, OR6F1, P2RY8, P4HB, PABPC1, PABPC3, PAG1, PAK1, PAK3, PALB2, PARP1, PASK, PAX3, PAX5, PAX7, PBRM1, PC, PCDH18, PCK1, PCSK6, PCSK7, PDCD1, PDCD11, PDCD1LG2, PDE4DIP, PDGFB, PDGFRA, PDGFRB, PDILT, PDK1, PER1, PGR, PHF1, PHF6, PIK3C2A, PIK3C2B, PIK3C2G, PIK3C3, PIK3CA, PIK3CB, PIK3CG, PIK3R1, PIK3R2, PIM1, PKD1L2, PKHD1, PLAG1, PLCB1, PLCG1, PLCG2, PLK1, PLXNA1, PLXNB2, PMS1, PMS2, PNRC1, POLD1, POLE, POLQ, POM121, POM121L12, POT1, POU2AF1, PPM1D, PPP1R17, PPP2R1A, PPP6C, PRDM1, PRDM16, PREX2, PRF1, PRKAA1, PRKAR1A, PRKCB, PRKCI, PRKDC, PRKN, PRRX1, PRX, PSG2, PSIP1, PSMB1, PSMB5, PTCH1, PTCH2, PTEN, PTGS1, PTGS2, PTPN11, PTPN13, PTPN2, PTPRB, PTPRD, PTPRK, PTPRO, PTPRS, PTPRT, PTPRU, RAB35, RAC1, RAC2, RAD21, RAD50, RAD51, RAD51B, RAD51C, RAD51D, RAD52, RAD54B, RAD54L, RAF1, RANBP2, RARA, RASA1, RASGRP1, RB1, RBL1, RBM10, RECQL, RECQL4, REL, RELN, RET, RFC1, RGS3, RHEB, RHOA, RHOH, RHOT1, RICTOR, RINT1, RIT1, RNASEL, RNF43, ROBO1, ROBO2, ROBO3, ROCK1, ROS1, RPGR, RPS6KB1, RPS6KB2, RPTOR, RSPO2, RSPO3, RUNX1, RUNX1T1, RUNX2, RXRA, RYR1, RYR2, SBDS, SCUBE2, SDC4, SDHA, SDHAF2, SDHB, SDHC, SDHD, SEC31A, SEMA3A, SEMA3E, SEMA6A, SERPINA7, SERPINB3, SERPINB4, SETBP1, SETD2, SETDB1, SF1, SF3A1, SF3B1, SFPQ, SGCZ, SGK1, SH2B3, SH2D1A, SH3PXD2A, SHH, SI, SIN3A, SLC16A1, SLC1A2, SLC22A16, SLC22A2, SLC22A3, SLC34A2, SLC67A1, SLCO1B3, SLIT1, SLIT2, SLX4, SMAD2, SMAD3, SMAD4, SMARCA4, SMARCB1, SMARCD1, SMARCE1, SMC1A, SMC1B, SMO, SNCAIP, SNTG1, SNX29, SOCS1, SOD2, SOS1, SOX10, SOX17, SOX2, SOX9, SPEN, SPOP, SPRR3, SPSB4, SPTA1, SRC, SRD5A2, SRGAP1, SRGAP3, SRSF2, SRSF7, STAG1, STAG2, STAT1, STAT3, STK11, SUCLG1, SUCLG2, SUFU, SULT1A1, SUZ12, SVEP1, SYK, SYNCRIP, SYNE1, TAF1, TAF15, TAF1L, TAL1, TBL1XR1, TBX15, TBX22, TBX3, TCF12, TCF3, TCF4, TCF7L2, TCL1A, TEC, TENM3, TENT5C, TERT, TET1, TET2, TFDP1, TFDP2, TFE3, TGFBR1, TGFBR2, THBS2, TJP1, TLE1, TLL2, TLR4, TLX3, TMEM127, TMEM132D, TMPRSS2, TNFAIP3, TNFRSF14, TNFSF11, TNN, TOP1, TOP2A, TP53, TP53BP1, TP63, TP73, TPM3, TPR, TRAF2, TRAF7, TRIM24, TRIM58, TRIO, TRPC5, TRRAP, TSC1, TSC2, TSHR, TSHZ2, TSHZ3, TTF1, TUBA3C, TUBB3, TUSC3, TXNIP, TYMS, TYR, U2AF1, UBE2D2, UBR5, UGT1A1, UMPS, UPF3B, USH2A, USP6, USP8, VEGFA, VEZF1, VHL, VIM, VTCN1, WASF3, WDR90, WDTC1, WIPF1, WNK1, WNT5A, WRN, WSCD2, WT1, WWOX, WWP1, WWP2, XIAP, XPC, XPO1, XRCC1, XRCC2, XRCC3, YAP1, YY1AP1, ZBTB16, ZC3H11A, ZFHX3, ZFP36L1, ZFP36L2, ZFPM2, ZIC3, ZMAT3, ZNF217, ZNF384, ZNF521, ZNF638, ZNF750, ZNF804B
Column: DataSheet_1.xlsx-Table_S1-Table_S1_the_1021_cancer-related_genes_list
Caption: Mbp of the genome, and the captured genomic regions included 1,021 cancer-related genes ( **Table S1**)  Click here for additional data file

Genes (766): ABCA13, ABCB1, ABCC11, ABCC2, ABCG2, ABL1, ABL2, ABRAXAS1, ACACA, ACIN1, ACTB, ACTG1, ACTG2, ACVR1B, ACVR2A, ADAM29, ADAMTS5, ADCY1, ADGRA2, ADGRL2, AFF1, AFF2, AFF3, AGO3, AHNAK, AKAP9, AKT1, AKT2, AKT3, ALB, ALK, AMER1, AMOT, ANGPT1, ANKRD11, ANKRD30A, ANKRD30B, APC, APEX1, APOBEC3B, AR, ARAF, ARAP3, ARFGEF1, ARHGAP35, ARID1A, ARID1B, ARID2, ARID4B, ASH1L, ASTN1, ASXL1, ATM, ATR, ATRX, AURKA, AXIN1, AXIN2, AXL, B2M, BAP1, BARD1, BAZ2B, BBS9, BCL10, BCL11A, BCL11B, BCL2, BCL2L1, BCL6, BCL9, BCOR, BCORL1, BCR, BLM, BMPR1A, BNC2, BPTF, BRAF, BRCA1, BRCA2, BRD2, BRD3, BRD4, BRINP3, BRIP1, BRSK1, BTK, BUB1, C1QA, C1S, CACNA1E, CADM2, CARD11, CASP1, CASP8, CASQ2, CBFB, CBL, CBLB, CBR3, CCND1, CCND2, CCND3, CCNE1, CD22, CD274, CD33, CD5L, CDA, CDC73, CDH1, CDH11, CDH18, CDH23, CDK12, CDK13, CDK4, CDK6, CDK8, CDKN1A, CDKN1B, CDKN2A, CDKN2B, CDKN2C, CEBPA, CHD1, CHD1L, CHD4, CHD6, CHEK1, CHEK2, CIC, CIITA, CILK1, CLDN18, CNTN1, CNTN5, CNTNAP1, CNTNAP5, COL2A1, CPS1, CREBBP, CRKL, CRLF2, CRNKL1, CSF1R, CSF3R, CSMD1, CSMD3, CTCF, CTLA4, CTNNA1, CTNNA2, CTNNB1, CUL3, CUX1, CXCR4, CYLD, CYP19A1, CYP2C8, CYP2D6, DAXX, DCC, DDR1, DDR2, DDX3X, DEK, DHX35, DHX9, DICER1, DIS3L2, DLC1, DNAH6, DNMT1, DNMT3A, DNMT3B, DOCK7, DOT1L, DPYD, DTX1, DUSP22, DYSF, E2F3, EBF1, EEF1A1, EGFR, EGR3, EIF1AX, EIF2AK3, EIF4A2, ELAC2, ELF3, ELMO1, ELOC, EMSY, EP300, EPAS1, EPC1, EPCAM, EPHA1, EPHA2, EPHA3, EPHA4, EPHA5, EPHA7, EPHB1, EPHB2, EPHB4, EPHB6, EPOR, EPPK1, EPS15, ERBB2, ERBB3, ERBB4, ERCC1, ERCC2, ERCC3, ERCC4, ERCC5, ERG, ERRFI1, ESR1, ETV1, ETV5, ETV6, EWSR1, EXT1, EXT2, EZH2, EZR, FAM131B, FAM135B, FANCA, FANCC, FANCD2, FANCE, FANCF, FANCG, FANCL, FANCM, FAP, FAS, FASLG, FAT1, FAT2, FAT3, FBXW7, FCGR1A, FCGR2A, FCGR2B, FCGR3A, FCRL4, FGF10, FGF14, FGF19, FGF23, FGF3, FGF4, FGF6, FGFR1, FGFR2, FGFR3, FGFR4, FH, FLCN, FLG, FLI1, FLNC, FLT1, FLT3, FLT4, FMN2, FNDC4, FOXA1, FOXL2, FOXO1, FOXO3, FOXP1, FRMPD4, FUBP1, FXR1, FZD1, G3BP2, GAB2, GABRA6, GALNT12, GATA1, GATA2, GATA3, GFRAL, GKN2, GLB1L3, GLI1, GLI3, GNA11, GNAQ, GNAS, GNG2, GPC3, GPS2, GRIN2A, GRM3, GSK3B, GSTM5, GUSB, H1-2, H1-3, H1-4, H2AC11, H2AC17, H2AC6, H2BC11, H2BC12, H2BC17, H2BC5, H3-3B, H3-4, H3-5, H3C10, H3C11, H3C2, H3C3, H3C4, H3C7, H3C8, HCLS1, HCN1, HDAC1, HDAC4, HDAC9, HECW1, HGF, HLF, HMCN1, HNF1A, HNF1B, HNRNPDL, HOXA11, HOXA3, HOXA9, HOXD11, HOXD13, HRAS, HSD3B1, HSP90AA1, HSP90AB1, HSPD1, HSPH1, ID3, IDH1, IDH2, IFITM3, IFNG, IFNGR1, IGF1, IGF1R, IGF2, IGF2R, IGLL5, IKBKE, IKZF1, IKZF2, IL10, IL1RAPL1, IL21R, IL6, IL6ST, IL7R, IMPG1, INHBA, INPP4A, INPP4B, INSR, IRF2, IRF4, IRF6, IRS1, IRS2, ITGB3, ITK, ITSN1, JAK1, JAK2, JAK3, JUN, KAT6B, KCNJ5, KDM5A, KDM5C, KDM6A, KDR, KEAP1, KEL, KIF5B, KIT, KLF4, KLHL6, KMT2A, KMT2C, KRAS, KRTAP5-5, L3MBTL1, LAMA2, LATS1, LCP1, LRP1B, LRP2, LRP5, LRRC7, LZTS1, MACF1, MAF, MAGI2, MAML2, MAP2K1, MAP2K2, MAP2K4, MAP3K1, MAP3K13, MAPK1, MAPK3, MAX, MCC, MCL1, MDC1, MDM2, MDM4, MECOM, MED12, MEF2B, MEN1, MET, MIB1, MIOS, MITF, MLH1, MLH3, MMP11, MN1, MNDA, MPL, MRE11, MRTFA, MS4A1, MSH2, MSH3, MSH4, MSH6, MSR1, MST1R, MTHFR, MTOR, MTRR, MUTYH, MYC, MYCL, MYCN, MYD88, MYH11, MYH9, MYOD1, NAP1L1, NAV3, NBN, NCAM2, NCOA3, NCOR1, NCSTN, NDUFA13, NF1, NF2, NFATC4, NFE2L2, NFE2L3, NFKBIA, NKX2-1, NKX3-1, NLRC3, NOD1, NOS3, NOTCH1, NOTCH2, NOTCH3, NOTCH4, NPM1, NR1I2, NRAS, NRG1, NRP2, NRXN1, NSD1, NTHL1, NTM, NTRK1, NTRK2, NTRK3, NUMA1, NUP107, NUP93, OBSCN, OR11G2, OR2T4, OR4A15, OR4C6, OR5L2, OR6F1, P4HB, PABPC3, PAG1, PAK1, PAK3, PALB2, PARP1, PASK, PAX5, PAX7, PBRM1, PC, PCDH18, PCK1, PCSK6, PDCD1, PDCD1LG2, PDGFB, PDGFRA, PDGFRB, PDILT, PDK1, PGR, PHF1, PHF6, PIK3C2B, PIK3CA, PIK3CB, PIK3CG, PIK3R1, PIK3R2, PIM1, PKD1L2, PKHD1, PLCB1, PLCG1, PLK1, PLXNA1, PLXNB2, PMS1, PMS2, POLD1, POLE, POLQ, POM121L12, POT1, PPM1D, PPP1R17, PPP2R1A, PPP6C, PRDM1, PRDM16, PREX2, PRF1, PRKAA1, PRKAR1A, PRKCI, PRKDC, PRKN, PRX, PSG2, PSMB1, PSMB5, PTCH1, PTCH2, PTEN, PTGS1, PTPN11, PTPN13, PTPRB, PTPRD, PTPRT, PTPRU, RAC1, RAD21, RAD50, RAD51, RAD51B, RAD51C, RAD51D, RAD52, RAD54B, RAD54L, RAF1, RANBP2, RARA, RASA1, RB1, RBM10, RECQL, RECQL4, RELN, RET, RFC1, RGS3, RHOA, RHOH, RICTOR, RINT1, RIT1, RNASEL, RNF43, ROBO1, ROBO2, ROBO3, ROCK1, ROS1, RPGR, RPS6KB1, RPS6KB2, RPTOR, RSPO2, RUNX1, RUNX1T1, RUNX2, RXRA, RYR1, RYR2, SBDS, SDHA, SDHAF2, SDHB, SDHC, SDHD, SEMA3E, SEMA6A, SERPINA7, SERPINB3, SERPINB4, SETBP1, SETD2, SETDB1, SF1, SF3A1, SF3B1, SGCZ, SH2B3, SH3PXD2A, SI, SIN3A, SLC1A2, SLC22A16, SLC22A3, SLC34A2, SLIT1, SLIT2, SLX4, SMAD2, SMAD3, SMAD4, SMARCA4, SMARCB1, SMARCE1, SMC1B, SMO, SNTG1, SNX29, SOCS1, SOX17, SOX2, SOX9, SPEN, SPOP, SPRR3, SPSB4, SPTA1, SRC, SRD5A2, SRSF7, STAG1, STAG2, STAT1, STAT3, STK11, SUCLG1, SUCLG2, SUFU, SVEP1, SYK, TAF1, TAF15, TAF1L, TBL1XR1, TBX15, TBX22, TBX3, TCF3, TCF4, TCF7L2, TCL1A, TENT5C, TERT, TET1, TET2, TFE3, TGFBR1, TGFBR2, TJP1, TLL2, TLR4, TMEM127, TMEM132D, TMPRSS2, TNFAIP3, TNFRSF14, TNFSF11, TNN, TOP1, TOP2A, TP53, TP63, TP73, TPR, TRIM58, TRPC5, TRRAP, TSC1, TSC2, TSHR, TSHZ2, TUBA3C, TXNIP, TYR, U2AF1, UBE2D2, UBR5, UGT1A1, USH2A, USP6, USP8, VEGFA, VHL, VIM, WDTC1, WIPF1, WNT5A, WRN, WSCD2, WT1, WWOX, WWP1, XIAP, XPC, XPO1, XRCC1, XRCC2, XRCC3, YAP1, YY1AP1, ZC3H11A, ZFHX3, ZFP36L1, ZFP36L2, ZFPM2, ZMAT3, ZNF384, ZNF638, ZNF804B
Column: DataSheet_1.xlsx-Table_S2-Unnamed_1
Caption: Mbp of the genome, and the captured genomic regions included 1,021 cancer-related genes ( **Table S1**)  Click here for additional data file

Paper: PMC9259993
